Paper: PMC8473718
Source: Rummagene, which extracts columns of genes from supplementary tables. Genes are given as human symbols even where the study used another organism, and not in the table's order.

Column: jir-14-4859.nxml--Markers
Caption: for inclusion if there were sufficient empirical evidence from research to calculate COVID-19 effects (**Table 2**)  Markers, Largely Inflammatory, Selected from Those Most Impacted by COVID-19CD19CD3CD4CD8CortisolCRPEosinophilESR (erythrocyte sedimentation rate)FerritinIL-10IL-2IL-4
Genes (7): CD19, CD4, CD8A, IL10, IL4, IL2, CRP
